Paper: PMC4359149
Gene lists read by software from the paper's tables and supplementary files (Rummagene). Names were converted to human gene symbols, whatever the organism studied; row order is not kept.

Column: pone.0115865.s004.docx-0-GeneName
Caption: lists of top differentially expressed genes before the correction are presented in S1 and **S2**  Top differentially expressed genes in CC between non-pregnant versus pregnant samples before the correction for multiple testing.(DOCX)  Click here for additional data file
Genes (35): SLC16A4, PSPH, RANBP1, NRIP3, CDNF, SPRED2, CWC25, LYPD2, MTA1, NDUFA3, NUDT10, KANSL3, ANKRD33B, MAP2K6, RPS15, FCRL6, KRT6A, DDX56, HIPK1, CALM1, STK38, ALOX15, KRT13, MSH5, SNRPA, GET1, PCDH18, ARL6IP1, TBX6, MAT2B, CYP4X1, KAT2A, QNG1, TMEM259, PYGM
